Source: Rummagene, which extracts columns of genes from supplementary tables. Genes are given as human symbols even where the study used another organism, and not in the table's order.

Genes (6): FGF1, GAPDH, MAP2K6, EGFR, MAP3K7, FGF23
Column: medscimonit-25-2141.nxml--Gene
Caption: the ABI7300 system. The sequence of primers used in this study is shown in **Table 1**  The sequences of primers in this studyGAPDHLINC01138EGFRFGF1FGF23MAP2K6MAP3K7miR-1273eU6

Paper: PMC6441309
